Paper: PMC4336705
Source: Rummagene, which extracts columns of genes from supplementary tables. Genes are given as human symbols even where the study used another organism, and not in the table's order.

Column: 12879_2015_Article_786.nxml--Unnamed_2
Caption: yoelii, which range from 23 to 27 Mb across 14 chromosomes and comprise approximately **5**  Mass spectrometric identification of unknown protein spot clusters from serum protein profiles using MASCOT search engine, NCBI database and Plasmo DBK15K16K17K23K24K26K28K29K30K32K33K37K38
Genes (9): KRT15 KRT16 KRT17 KRT23 KRT24 KRT26 KRT32 KRT37 KRT38
